Paper: PMC3703888
Gene lists read by software from the paper's tables and supplementary files (Rummagene). Names were converted to human gene symbols, whatever the organism studied; row order is not kept.

Column: ECAM2013-818709.nxml--mRNAs
Caption: PI3K-mTOR pathway were selected according to a recent publication by Laplante and Sabatini [17]. **Table 2**  Calculation of binding energies of shikonin and key proteins of the IGF1R-Akt-mTOR signaling pathway. Virtual screening was performed using the AutoDock Vina softwareEGFRSGK1IGF1RGSK3B4E-BP1S6K1PKCAPIK3C3PDK1eIF4ERND3AKT2RSK1RhebAMPK2RHOAAKT1RRAGDmTORRHOCRHOBERK1RHODIRS1IKKB
Genes (18): ACTB, ACTG1, ANXA1, ARPC1B, CCL2, CCT7, ERP29, HMOX1, HSPD1, JUN, LY96, MAFB, NCF1, PSMC4, S100A8, S100A9, SLC39A3, VIM

Column: ECAM2013-818709.nxml--Symbol
Genes (21): AKT1, AKT2, EGFR, GSK3B, IGF1R, IKBKB, IRS1, MAPK3, PDK1, PIK3C3, PRKAA2, PRKCA, RHOA, RHOB, RHOC, RHOD, RND3, RPS6KA1, RPS6KB1, RRAGD, SGK1
